Gene lists read by software from the paper's tables and supplementary files (Rummagene). Names were converted to human gene symbols, whatever the organism studied; row order is not kept.

Genes (54): AASS AGMAT ASPA ASPNAT BBOX1 BHMT2 CBS CDO1 CGA CKMT1A CKMT1B CKMT2 CPS1 DCT DHTKD1 DIO1 DMGDH GADL1 GCAT HOGA1 HPD IDO1 IDO2 IL4I1 INMT KMO NAALAD2 NMRAL1 OAZ3 OTC PSMB3 PSMD3 PSME2 PSPH PYCR1 PYCR3 RIMKLA RPL39L SDS SDSL SEPHS2 SERINC2 SLC25A10 SLC45A2 SLC5A5 SLC7A5 SMS TDO2 TH TPH2 TPO TSHB TSTD1 TYRP1
Column: Table3.XLSX-supplement-table1-TCGA-BRCA_differentially_expressed_genes
Caption: Click here for additional data file

Paper: PMC9136175
